Gene lists read by software from the paper's tables and supplementary files (Rummagene). Names were converted to human gene symbols, whatever the organism studied; row order is not kept.

Genes (5): NPC1, PPARGC1A, SLC23A2, SLC4A2, TMEM11
Column: JMV-98-e71193-s002.xlsx-Supplementary_Table_1-Supplementary_Table_1_Mitochondrial_Metabolism_and_Immunometabolism_Axis

Genes (6): ARRDC2, C3, COLEC11, PLA2G4D, RNF222, TRIM6
Column: JMV-98-e71193-s002.xlsx-Supplementary_Table_2-Supplementary_Table_2_Innate_Immunity_and_Inflammatory_Axis

Genes (5): GAD2, ITPR1, NRP2, PTPN5, SCN9A
Column: JMV-98-e71193-s002.xlsx-Supplementary_Table_3-Supplementary_Table_3_Neuroinflammation_and_Neuroimmune_Signaling_Axis

Genes (8): CCSER1, COL19A1, LASP1, MUC16, ODAD1, PODN, RAI14, SNED1
Column: JMV-98-e71193-s002.xlsx-Supplementary_Table_4-Supplementary_Table_4_Structural_Epithelial_Ciliary_and_Adhesion_Axis

Genes (24): ARRDC2, C3, CCSER1, COL19A1, COLEC11, GAD2, ITPR1, LASP1, MUC16, NPC1, NRP2, ODAD1, PLA2G4D, PODN, PPARGC1A, PTPN5, RAI14, RNF222, SCN9A, SLC23A2, SLC4A2, SNED1, TMEM11, TRIM6
Column: JMV-98-e71193-s003.xlsx-CADD-GENE

Paper: PMC13726577
